Paper: PMC8742920
Source: Rummagene, which extracts columns of genes from supplementary tables. Genes are given as human symbols even where the study used another organism, and not in the table's order.

Column: 12885_2021_9141_MOESM3_ESM.csv--MAPK-GENE
Caption: rectal cancer in TCGA and GTEx was taken, and 5 candidate genes EFNA2, RPS6KA2, MAPK1**3**  Additional file 3
Genes (59): FGF19, FAS, MAPK1, DUSP7, PLA2G4E, CACNG8, CACNA1E, ARAF, MAPK8IP3, GADD45B, TRADD, EGFR, IKBKG, CACNA1A, CACNB1, IGF1, CACNA1H, MAPK14, CACNG2, MRAS, NR4A1, TGFBR2, NGFR, MAP3K2, SRF, PPP5C, CACNA1C, NFATC1, NTRK2, MAP3K11, PRKCA, GNA12, TAB1, PTPN7, MYD88, IGF2, MKNK2, IGF1R, PDGFRA, GNG12, MAPKAPK2, CACNB3, CACNG5, MAPK11, MAPT, JUND, MAP3K3, ANGPT4, ARRB1, DUSP8, MAPK7, MEF2C, NFKB2, AKT1, IRAK4, TAOK1, SOS1, RPS6KA4, MAP2K7

Column: 12885_2021_9141_MOESM3_ESM.csv--COAD
Caption: rectal cancer in TCGA and GTEx was taken, and 5 candidate genes EFNA2, RPS6KA2, MAPK1**3**  Additional file 3
Genes (121): FOXA1, DCUN1D5, CNTNAP2, ZNF511, ELOVL7, TP73, CHCHD6, LSM12, MRPS16, RHOF, COMT, SLC25A22, CCL5, PIGR, ARL14, USP18, RAPGEFL1, POU2AF2, TNNI3, RGS16, FUOM, G6PD, KISS1, FGFBP1, MACROD1, TDO2, FDFT1, SNX20, PTBP1, TMEM265, RAET1L, HAS3, UQCC2, SNRPC, AEN, TTC9, ISG15, PRXL2B, FEZF1, ADAP1, TLX1, DNA2, BACC1, EIF5A2, H2AZ1, CD276, RIN1, MRPL12, FFAR4, TAP2, FXN, NPM2, PTER, SLC28A3, LMTK3, IPO4, GATAD2A, FDXR, PCCB, MYRF, ACOT7, DPM2, TNFSF9, TSPO, NT5DC2, RPL28, YARS1, UTP4, TCF3, RHOD, NKG7, THBS2, IL27RA, GSR, PODNL1, PDZD11, ATP5MC1, CDK2, GGACT, POLR3G, NCLN, IFI6, OTX1, CD320, SLCO1B3, SLC27A5, MPST, FAP, TFR2, CMSS1, PPP1R13L, ACP3, TMEM185B, SYTL1, GCAT, CNDP2, MUC5B, THG1L, TRIM16, THY1, TEDC1, KIF22, DAPP1, NCAPD3, GAD1, CCL3L3, ATAD3A, MKRN2OS, SLC25A5, BAK1, TBC1D7, TUBB3, SHB, KLK11, TICRR, NICOL1, COA4, BBLN, TIFA, ZFPM1, HS6ST2

Column: 12885_2021_9141_MOESM3_ESM.csv--READ
Caption: rectal cancer in TCGA and GTEx was taken, and 5 candidate genes EFNA2, RPS6KA2, MAPK1**3**  Additional file 3
Genes (245): ZDHHC23, TMEM106B, FKBP9, CD83, CRNKL1, RAP2A, ARHGAP27, XRCC5, RAB2A, PHF14, ZNF277, DHRS2, OGFOD1, DNAJA1, GCC1, HACD2, SLC35D2, PTGES, PDCD2, RNF6, PRAC1, VPS35, PAH, INIP, VTA1, TM9SF4, OBI1, PCSK6, PLA2G10, FOXD2, CENPQ, GEN1, ISG20L2, MCUR1, PTPRK, PPBP, RPL32, SLC33A1, PPDPF, SLC45A3, CLIC5, CARD11, SLC35F5, PTPN6, FAM117B, SHROOM2, ABHD12, MCTS2, MOSPD1, SLC19A3, RPLP2, RBM3, POLA1, APCDD1, MAP7D2, SMOC1, LRRC8B, MPZL1, XRCC4, APLNR, METTL13, TAF1A, MAGIX, APOO, MRPS17, HLA-B, CDHR5, ABCB1, MBTPS2, PRKCD, CSNK2A1, LDLRAD3, SLC13A3, P2RY2, ZC3H15, XRN2, SRP9, PLGRKT, GOLPH3L, MRM2, PAK2, DERL3, MT1F, EAF1, SAP18, RAC1, CYP2C18, LARS2, MGME1, PIGF, JADE3, HS2ST1, GTF2F2, TMEM176A, SPTLC1, TUFT1, ZNF706, DTX4, GDPD5, PTPRD, SLC39A10, CHN2, ADGRG7, BUD31, AIFM3, RNASEH2B, HDAC2, FAAH, CTNNBL1, CAPZA1, CDHR2, ZNF92, EIF3J, ALG11, CANX, MICAL2, SPATA2, SLC22A11, MFSD6L, IFT52, SLC50A1, ATP13A3, PROSER2, PAQR5, RRP15, LAMP2, CCL22, CCNC, EIF2S3, XPO5, TM9SF3, OSTF1, B4GALT1, SLC35D3, EPB41L1, DDX18, RALY, ERBB2, POLR1D, C8orf33, DNAJB1, ELL3, NAMPT, COG6, EMB, MUC12, TXNDC9, DNAJC2, SLC7A4, NKRF, TET3, SPTLC2, WNT5A, SLC6A4, FOXN2, RALGAPA2, TMEM192, CLCN2, RIDA, NPAS2, CHCHD7, GMIP, KIAA1143, PRSS33, GID8, SMC4, PDCD5, TOMM5, LENG9, HEXB, ACTN4, KIF3B, HNMT, EIF3E, PHF6, ZBP1, ZNF267, DPM1, CRYL1, PDP1, ARL5B, STAU1, EPDR1, NCR3LG1, RPL7L1, PTP4A1, TPT1, LCN15, ZNF486, YIPF6, PIM2, SHROOM4, VBP1, DCTN5, ARRDC1, QTRT2, YTHDF1, UGT2B7, ARL6IP6, CCDC43, FAM199X, ARFGEF2, TMEM177, STK24, TTI1, DEK, HDHD3, CD8B, XDH, FOLR1, TC2N, YWHAG, TMEM176B, NAA20, RNF2, PLP2, RUNX3, LRIF1, MASTL, SUSD3, CSTF1, NAA50, MCTP2, H2BC9, SLC30A1, OXNAD1, HHLA2, PRDM1, SDC4, NHSL1, CEP41, ZNRF2, NFYA, TIMM23, POLR1F, DIAPH2, MYO1E, WNT11, DCAF7, SULF2, DIS3, B4GALT5, CEBPG, NUP58, CCT4

Column: 12885_2021_9141_MOESM3_ESM.csv--COAD_READ
Caption: rectal cancer in TCGA and GTEx was taken, and 5 candidate genes EFNA2, RPS6KA2, MAPK1**3**  Additional file 3
Genes (2138): TTF2, GLA, FOXQ1, FBXO5, PDIA4, CANT1, FARSB, HMGB1, EVPL, IYD, UTP14A, TGIF2, B3GNT5, PRKX, ATP9A, AZIN1, YDJC, TMEM125, RFT1, PPIH, RPA3, EPHX4, CTSS, ALG14, EBP, TOMM34, NEU1, ETS2, SLC35B2, DIO2, NANS, SPAG5, GLB1, TUBA4A, APH1A, TXNDC17, C2CD4A, NT5C3A, REPS2, EIF5A, AMMECR1, PIMREG, TFF3, CMTM4, IL18, PAK1IP1, LRRC61, PDX1, KARS1, TP53RK, ANKEF1, POP1, ZNF28, FTL, HMGB3, HOXB8, MGAM2, REG3A, NT5DC1, TMEM33, B3GNT8, ITGA2, LRRC31, RFC4, PPM1G, TIPIN, LAPTM4B, PXMP4, TMEM38B, CCL20, AHCY, MRPS34, EEPD1, EEF1G, PIK3R2, CXXC5, CCR6, NIFK, URB2, FIGNL1, ABLIM2, TSFM, POLB, ARF6, ADORA2B, IL1RN, MACROH2A1, LGALS3BP, MMP1, CHI3L1, DSCC1, PRAC2, CAPN12, EVX1, ATIC, AMOT, HTR1D, SKA1, PCNA, SLC39A4, B3GNT2, MGST2, SH3BP1, TMEM200A, CCL4, AURKB, CDH1, EXPH5, CST2, MCM6, HACD3, DDR1, SKAP1, NR2C2AP, STXBP2, SMC2, ALG8, IRAK2, SNRPG, ZDHHC20, WDR4, ZP3, CAPN8, RCN1, PRKCZ, TMA16, ALKAL1, PTBP3, ORC6, BOP1, GLYCTK, FAM3D, SRI, TMEM150B, CBX3, PRPF6, CCNO, CTNNBIP1, RPL17-C18orf32, IL2RB, MET, EIF6, EHD4, ARPC5, SSRP1, DHCR7, DSN1, PSMA5, ARFGEF3, VIL1, NUP155, RFLNA, FCHO1, MYDGF, ZNF593, PIGY, IFI27, RCC2, CLDN12, RMI1, IL4I1, TUBA1B, RAB11A, BSPRY, LSR, TOP2A, RUVBL1, CCNE2, SFN, OSBPL3, LLGL2, TACC3, ABCE1, CENPA, RIPK4, MLEC, STMN1, LRRC59, BORA, RTKN2, RBBP8NL, CCT5, RRP12, E2F3, SPC24, FABP6, EPSTI1, NUDT8, EREG, LRRC75A, ABCC3, PITX1, FAM3B, CYP2J2, PLA2G4F, GSTP1, FGFRL1, NEBL, TMEM52, SERBP1, ELOVL6, NLE1, MME, MRPL17, TMT1B, PLEKHB2, C1GALT1C1, HMGCS1, GSPT1, SULT1C2, RBM47, SMC1A, SMIM22, FRK, HMBS, PARD6B, FUT2, UCK2, NDC80, C12orf75, NOL10, RIBC2, TBC1D30, DDIAS, FABP1, PRELID1, PDZK1IP1, TMPO, OAS3, ADGRG1, CCRL2, IL17D, ARHGEF5, GPT2, KNSTRN, LY6E, CRACDL, ANXA13, TTLL12, TPMT, G3BP1, TMEM106C, MYBL2, GNA15, GCNT3, HSPA8, CENPL, EZR, OLR1, PRPF40A, BMP4, PSMB3, C4BPA, WNT2, TSPAN13, RANBP1, DHFR, CDX2, HSP90AB1, SLC1A4, MCTS1, H2AX, GALNT7, S100A11, CCDC34, MYCBP, TMPRSS2, SUGT1, CEL, ERCC6L, PTRH2, SGO1, CKLF, INSIG1, PTK7, ACP1, SCD, RPF2, KLK1, PROSER1, ASCL2, TMEM132A, ECE2, SHTN1, MMACHC, DNTTIP1, CCNE1, STARD10, NOB1, CBX8, CDH11, RNF43, KIF9, PRPF19, CDCA8, FCGR3A, MRPL13, F2RL1, LRP8, KLK12, TTC22, GJB3, TINAG, GRM8, YWHAB, LY75, RPL8, BICDL2, TMED10, RMI2, PRAG1, SLC3A1, HPDL, H3-3A, S100A16, LTB, PSD4, KAZALD1, EFNB1, TONSL, SULT2B1, TREM2, TMPRSS3, CXCL8, ITGB4, POLR1H, PF4, KCNE3, NR1I2, EDEM2, NCEH1, NCAPG2, CEMIP, HKDC1, CDX1, PSMB8, NIP7, MTDH, DNAJC22, GLCE, SUB1, ARPC1B, ASB9, TMEM141, C8orf76, EIF1AX, STRBP, OR2I1, SLC6A6, PRELID2, RASSF6, SINHCAF, CTHRC1, SLC25A10, SRD5A3, EMG1, TMEM45B, EPS8L2, IDO1, FOXM1, FAAH2, LRP11, RASEF, PDCD2L, ENPP3, LUM, TRAIP, FAM110A, PROM1, ENTPD2, SSR4, TIMM13, DBI, CRLS1, ICA1, BACE2, TMC4, SPINT2, SGPP2, SNRPB, EPHB4, E2F2, GALNT6, MYO6, PSME3, TIGAR, FANCF, TGFBI, SLC12A8, RANGAP1, RSL1D1, CLDN2, ABHD2, POFUT1, RPL27A, ASF1B, BGN, GPR35, CASP8, ENC1, ARMC10, S100A14, DNAJB11, RAD54L, LRRC15, SCARB1, ALDOB, MCM2, ATP5IF1, MIF, MMP12, LGR6, COA6, DEGS2, STT3B, FOSL1, LY6G6D, NHERF1, EIF2AK1, GALNT3, SPNS2, TM9SF2, SLC4A11, WDR72, CNN2, C9orf152, EIF4EBP1, ARPC3, VKORC1L1, ATAD2, LDLR, UTP18, SP5, ROMO1, MMP11, APOC2, FUCA1, TRUB2, FASN, ZNF367, FDPS, SPINK4, TCN1, ZNF468, IHH, ESPL1, TRIB1, SDS, IL17RB, SLPI, SLC1A5, MYB, LAGE3, METTL1, DPEP1, CXCL13, GRWD1, MGAT5, ATP1B1, CNPY3, NUDT4B, RPL41, GLS2, CXCL3, VPS25, UMPS, KDELR3, PMAIP1, PNO1, SDR16C5, LMNB1, SUV39H2, LRATD1, IRF6, EPS8L3, CDA, SRMS, MOCOS, FIRRM, INAVA, PDF, CD46, GDA, BRIX1, PHLDA2, KCNQ1, FXYD5, TYMS, YEATS4, LIPG, IQANK1, RXFP4, RRM1, CDS1, ETV4, VARS1, MAP7, CMTM7, TMEM238L, NOP58, SFTA2, KCTD14, CD68, LEMD1, CHPF, SLC35A2, EME1, MMP7, PLK4, EIPR1, SNRPF, PFDN4, LCN2, KRTCAP3, PDZD8, TOM1L1, TEX30, CYP4F2, RAD18, CIMIP2C, CCL4L2, MAGT1, BRCA1, CYB561, UNC5CL, NXT1, ERBB3, TSTD1, ASS1, CRIPTO, SF3B3, ITGBL1, FA2H, CDCA7, CTSV, LGALS4, TAGLN2, NETO2, FBXO34, MXRA5, TGFA, NCAPH, TDP1, CLIC1, CENPN, DTX2, VAV3, SLC16A3, MICOS10-NBL1, CXCL10, BATF, SLC52A3, MTFR2, GPR39, RUNX1, SMPD2, COMTD1, KPNA2, SYNGR2, TST, TMEM184A, TPD52, MSH2, PRIM2, SH3BP4, CACYBP, GZMA, SH3KBP1, ENO1, ITGB6, CYRIB, FKBP11, LEF1, CALR, SAMD10, ADGRF4, C11orf52, IL17RE, GJB1, BAIAP2L2, PLEKHN1, SCNN1A, SPIRE2, NFKBIE, AXIN2, SRD5A1, MMP15, ERO1A, HNF1B, KIF20A, TRMT10C, ATP2C2, CARMIL1, CBLC, GLOD5, MTHFD2, CNNM4, RBL1, RNF114, PGD, SMKR1, LYPD6B, ARMC6, MYO7B, MRPS23, DNAAF5, FOXP4, GAPDH, MEX3A, SATB2, SMIM31, CKAP2, DNAJC15, ARHGEF35, JPT1, GGCT, SPRING1, TRIM15, TMEM123, CYB5B, GCH1, SAMD13, DARS2, CEMIP2, ATP5MF, TMSB4X, SNRPD2, BRCA2, HSPE1-MOB4, TJP2, EIF4E, ATP10B, IL2RG, EFCAB11, FAM174C, DACH1, ZNF185, HMGB2, ULBP3, TIMP1, GPR15LG, BCL11B, C1QBP, CDCA5, LIPH, S100A2, C19orf33, BCL2L1, SKP2, POLE3, RPN1, UBE2T, RAB25, NKD1, HFE, CDC25A, GPRC5A, KRT20, RNF39, NUAK2, RRS1, DTL, NLN, CASP6, ALG5, TMEM92, ARHGEF16, ITGA6, SH3BGRL3, PPP1R14B, GALNT4, RPL26L1, SMOX, CCT2, PSMD14, GNG4, RAB3IP, ARHGEF38, ODC1, ANP32A, EPS8L1, E2F5, CA9, PSMB9, SALL4, DDAH1, ACTG1, FUT6, SLC38A5, RAB11FIP1, WWC1, VAMP8, MND1, SIGMAR1, SLC6A14, KIAA1549, COX16, KIF14, SLC25A39, PABPC1, FBXO45, PRAP1, CDH3, DLG3, NUDCD1, CYP3A5, GJB2, PPARG, PKM, EGFL6, RPS7, SH3TC2, BRCC3, THEM6, C1orf53, TMPRSS13, SUSD1, EPHA1, CORO2A, RAB19, DPY19L1, HLA-DRA, TPX2, RASSF10, CELSR1, TXNDC5, MIS18A, BBC3, CMTM8, DNAH14, PIGW, CDCA2, EPN3, EFTUD2, DUSP18, SH3YL1, RAC2, RAD54B, ARSL, TOP1, SORL1, TRIM2, HMGA1, SHH, TOMM6, PCLAF, TOMM40, WDHD1, SLC52A2, RPL22L1, ZWINT, KRT7, C4BPB, POLD2, ICOSLG, HOXB9, CHAF1A, ACY3, HSPA5, ATP8B1, TFF2, NOS2, SLC5A1, PLBD1, MYO1D, DOLPP1, VDR, REEP6, HSH2D, EMC10, ST6GALNAC1, KLK8, TMEM209, CCND1, VRK1, DKC1, MCCC2, RASSF7, COXFA4L3, CHMP4C, CTSH, UBE2S, PLA2G7, TRIB3, PPIA, MRPL15, AVL9, MRPS28, DGAT2, PCSK9, CEP72, TFCP2L1, RPS4X, C11orf98, HELZ2, KCTD5, NOPCHAP1, PTRHD1, CYP51A1, RPL37, HROB, CYP4F3, TNNC2, WNK4, EPB41L4B, BIK, SNX10, CHDH, OVOL2, TNS4, PKMYT1, TACSTD2, SKIL, SLC12A2, SRPRB, SH2D2A, CLNS1A, SLC67A2, ERLIN1, HMGA2, KNL1, ARHGAP11A, TBXAS1, WDR43, MSX2, NRARP, UXT, BID, CENPE, TMC7, GPD2, SLC25A24, OCIAD2, EEF1E1, CXADR, C2orf15, SEMA4G, ADRM1, SMYD2, ATP6V1F, SACK1G, TPRN, CXCR3, POLR1C, HSPE1, TTK, TKFC, SLC6A20, NDC1, CYP39A1, LPAR5, MRPL57, GFUS, LPCAT2, IGFBP2, PPIL1, CD3D, TEDC2, PLAGL2, E2F8, GPRC5C, H4C11, KIF18B, EIF3I, ALG1, NUP210, FOXP3, LRP4, GOLT1A, ABCC6, AOC1, FNDC10, CALML4, APEH, ERMP1, RPS9, RNF186, RECQL4, QPRT, PNPLA4, BZW1, PANK1, MUC13, NUDT14, HDGF, SLC35C1, RPL36A, SEC23B, PODXL2, AZGP1, NEIL3, ENTPD7, SLC39A8, NUDT19, TIGD2, TWF1, ELMO3, VOPP1, SLC35A3, CLRN3, PRR11, CGREF1, GYG2, PAFAH1B3, LRG1, RAB20, IFT56, CDC42EP5, MTHFD1, MPZL3, RRP9, EDAR, STYXL1, LSM8, BCL2L14, SH3RF2, TRAF4, LAMP3, ACTL6A, PHLDA1, SMARCC1, KRT80, FUT4, GCA, TNFRSF11A, PGAM5, HES2, NUTF2, EIF3C, BOLA2, DIAPH1, BAIAP2L1, MROH6, MSI2, KDM1B, MRGBP, FAR2, GNL3L, NPM1, NXT2, TFDP1, YWHAE, SYNCRIP, MANEAL, CKMT1A, YIPF4, GTPBP4, PDIA6, TMSB10, ANO9, DPH6, WDR3, EFNB2, KIF2A, DEPDC1, KLF5, FERMT1, GCNT1, PITX2, TXN, PPM1H, SNRPE, CLDN1, SNRPB2, ECT2, SRPK1, CDH17, HNF4A, PROX1, PI3, TSN, ZDHHC9, FAM81A, MYC, GSS, CAPRIN1, SELENOI, OIP5, CD44, STIL, POLR1A, MOCS3, ERLN, MAB21L4, ETHE1, APOBEC3B, NOTUM, TESMIN, USP43, ZPR1, FXYD3, APOBR, HLA-DQA1, HES6, POF1B, ABO, PRSS8, BLNK, NUDT21, DAPK2, CCDC167, UBAC2, CYCS, PRSS3, SLC37A1, PSPH, FANCI, TPM3, MYO1A, PRR15, CCT8, HOXB7, CHAC1, COPZ1, SLC16A13, SPNS3, MAP2K6, CLDN4, RRBP1, SMCO4, TOX3, ARID3A, THNSL1, BCL10, PSMB2, UBD, ESCO2, CPZ, IGF2BP2, INHBA, NQO1, CAMKMT, KRT15, TRPM2, CYP2B6, LASP1, BCL2A1, JUP, ALDH5A1, SDHAF3, PMM2, LHFPL7, CDC25C, KIF21B, LEFTY1, SSR1, UBALD2, CYB561D2, STX3, ADK, EEF1B2, IQGAP3, KIF23, SLC5A6, TFB2M, HILPDA, PRDX4, APEX2, PLAU, B4GALNT3, TMC5, MMP3, ANXA2, ACSL3, GINS2, LYAR, KLF16, KDELR1, PGM3, OLFM4, PIK3AP1, GNPNAT1, RPL18, SNX8, TSPAN1, HELLS, IL20RA, ACVR1B, CDHR1, UBE2C, TNFSF11, RUBCNL, CRYBG2, PTPRO, ARL6IP1, MYH14, SLC25A15, NELFCD, SLC29A2, CFAP20DC, TMPRSS4, ADGRG5, PNPO, HNRNPA3, A1CF, TRAP1, CDC20, CCT7, HSPH1, APOBEC1, ATP5MF-PTCD1, BAX, RCL1, SLC19A1, IFNLR1, CD164, RAB11FIP4, ELAPOR1, HMGN1, SACK1F, HNRNPA1, ARHGAP8, CPNE7, SYK, POLR2D, PPAT, SFXN2, DUSP16, HNRNPF, SEZ6L2, COMP, SHLD1, PFDN2, PPP1CA, NECTIN4, UHRF1, ACTR2, ZBTB12, SMPDL3B, ACAN, MIPEP, COL11A1, PPP1R14D, SLCO4A1, HUNK, NME2, HOOK1, ADAM10, GPR143, TP53, TOMM22, METTL27, TBC1D2, HOXB13, SLC2A1, PNP, POLR3K, MMP9, ZBTB33, MANSC1, PCDH1, PGCKA1, GOLIM4, UCP2, ETV7, IL23A, PSMG1, RUVBL2, CYBA, AGPAT2, RORC, MAPKAPK3, NME1, DDC, STK26, MUC20, ASPHD1, TNFRSF6B, SLC35E4, DCK, CD5, CCDC51, PRR5L, NOX1, PRORP, RDM1, CERS6, CENPU, CENPO, CCL18, SMIM24, CBX4, RPL12, ALDH18A1, TFAM, LYPLA1, RPN2, CARNMT1, MTHFD1L, CADPS, BNIP5, HSP90AA1, CISD2, AGMAT, ILF2, RBP4, TMEM97, CLSPN, SLC35F2, DTYMK, UBE2N, CENPP, SYT7, HNRNPAB, CD24, POU5F1B, CHAF1B, RAB17, EFNA1, AGPAT5, GSK3B, TNFRSF21, ZNF695, THOC3, CASP2, TALDO1, GUCY2C, ANOS1, RBP2, AMACR, ST6GAL1, PA2G4, GLO1, HNF4G, PRSS16, TMEM87B, NUDT15, SYAP1, BRIP1, TM4SF5, NFE2L3, NUFIP1, RUMY4, PSMA7, MST1R, STT3A, PLCH1, MZT1, SORD, TAP1, TMEM139, CCDC138, GOLM1, UCHL5, MALL, HENMT1, H2AC25, AP1M2, HGH1, CCSER1, C2, MRPL30, RPP25, NOP14, NUP62CL, KRT18, MARCKSL1, RPL29, CSTB, MREG, CENPF, STC2, YAE1, WDR12, NTMT1, BMP7, SPINT1, ERGIC3, BUD23, TCF19, CIAO2A, C1GALT1, TLCD3A, TMEM164, CFAP68, CDT1, PI4K2B, NUP37, CKAP2L, SPAG1, KIF4A, ICAM3, FEN1, PTGES3, FAM111B, SAMD12, SDC1, TSPAN6, TMEM238, GPRIN2, NDFIP2, LSM4, SERPINB1, CENPV, NIPSNAP1, MTFR1, MMP10, LIG1, PLS1, FBL, P4HA1, BOLA2B, LARGE2, GRPEL1, SET, TTPA, GLYATL1, KALRN, COL17A1, CPD, POMP, OVOL1, ADAM12, S100A6, NUSAP1, GTF3A, EZH2, NECTIN2, KNOP1, MTFP1, TOR4A, ADGRE5, CEACAM5, FGGY, LMAN2, TMEM208, MELK, FBXO22, SLBP, SURF4, TCF7, RHNO1, NAT10, NME1-NME2, PRMT3, RPE, TIMM8A, PEX7, TMEM68, HPSE, PARPBP, IDH1, PTTG1, CCDC170, BIRC5, AGT, IGSF9, TGDS, NRAS, JPH1, DMBT1, B3GNT3, CDKN2A, C1orf210, TMED2, MMS22L, LGR5, PPA1, TSPAN3, LGALS3, MACC1, IL7, BAMBI, TBL2, CIP2A, RNASEH2A, PPIB, BZW2, CYP2W1, CRACR2A, DSC2, MRPS12, GRHL3, POLE2, E2F7, IL32, NGEF, CSTF2, OPN3, ABRACL, SPINK1, CENPW, SLC7A1, DUOXA2, CCDC86, CSE1L, TNFRSF11B, GSTO2, ESPN, SLC39A11, AP1S1, POP7, RNF32, SLC40A1, STAT1, TIMM10, ANXA9, CHRNA5, UGGT1, RAE1, ACTL10, DTD1, PYCARD, SIPA1L3, NAT2, GCHFR, GPR160, FUT8, PGK1, COL10A1, DUSP4, MOGAT3, ACTR3, SS18L2, RTN4R, SND1, PUDP, PRR7, YWHAZ, RHBDF2, SH2D4A, FARSA, SAXO5, GRIN2D, KDF1, MANF, KIF18A, GALNT5, FTSJ1, HSPD1, IER3, SSBP1, DYNC2I2, LGALS9, YARS2, ERH, APMAP, APRT, FUT1, GEMIN6, P4HB, LIMK1, BDH1, MCM5, RCC1, KRT17, TNFRSF10A, MYCL, DBF4, ZNRF3, PUM3, DAP, ZBTB9, REG4, PRR36, ADM2, EFNA4, TK1, ITGA11, NPM3, FUT3, REG1A, DUSP2, GATA6, GK, CCL15, ATP1A1, ASPM, XKRX, SLC39A5, CYP4F11, CKS1B, DERL1, KCNN4, IFI30, DDX27, CFAP92, NUDT4, LIN9, HMMR, NARS2, TRIM31, NEK6, PSMF1, CEACAM1, RACGAP1, RFWD3, IRF8, CYP2S1, NIPAL1, PBK, SGO2, SERINC5, SHCBP1, FBP1, CXCL11, GGH, MYO1B, HK2, TBC1D4, AIMP2, CTSC, NCOA7, PDSS1, BLM, PLEKHA6, TIMELESS, APLN, HPRT1, TRIAP1, CXCL5, CLDN3, MRPS33, TKT, CHEK2, ELF4, ITPA, CPSF3, ALDH4A1, DHCR24, RP2, PRR15L, CEP55, CBFB, TMEM54, E2F1, RAD51AP1, ZNF703, ZFP64, TSPAN8, CD2, ATP13A2, RAB5IF, EIF2S2, NMU, SEL1L3, OLA1, ALDH3A1, MYO10, GRTP1, ZSWIM4, CLPB, TUBA1C, STPG4, ELF3, GGT1, PRR13, FOXA2, CDC6, MT1G, CSK, SOWAHB, SQLE, TUBB4B, MCM4, ZNF217, CLCN3, SH3BGRL2, GARIN5A, ARHGAP18, MRPL19, SNRPD1, VSNL1, LMBR1, DCAF13, FLVCR1, MRPL48, UGT1A6, RPS18, PLEKHS1, C3orf52, EPHA2, TMED3, INPP5D, DENND1C, MYEOV, MTBP, NKD2, RAB15, SKA3, PSENEN, TECR, WDR77, SEC61A1, ACE2, IFNGR2, DOP1B, CHEK1, SRPX2, PKP3, CDCA4, PYCR3, LMNB2, UGT8, TOP1MT, HJURP, RAN, GTPBP10, KLK10, TRIM24, LFNG, MRPL14, GMPS, FAM110C, CD82, MDK, CDC50B, SLC37A4, CLN6, NHSL3, HM13, RHOV, RPS21, BCL2L12, KIF20B, SLC7A11, SH2D3A, KIF11, RPS19, SACK1E, ENPP5, CRB3, RNF128, AUNIP, HDDC3, CDCA3, TMTC4, OAS1, NUDT5, MNX1, CCT6A, MKI67, ACSL5, PPP1R1B, PREP, PLK1, NR0B2, RPLP0, DSG2, S100P, INCENP, SERPINB5, GGT6, GLRX3, HASPIN, ANXA3, SMIM15, TGS1, PRC1, NOXO1, NTHL1, CFB, SAMD5, TMEM167A, POC1A, IRAK1, ZG16B, CENPK, VWA2, NSDHL, PRPS2, SMYD3, CBX2, RPP40, CASK, NECTIN1, IFITM1, CDKN3, FGFR4, IL1B, KDELR2, GIPC2, TMEM102, RAD51, EIF3CL, HMGCR, SERPINE2, KRT19, RTKN, CMTM6, TGIF1, RPS6, GTF2IRD1, CXCL1, ABHD17C, CHID1, CENPH, BUB1, PLCB4, MARVELD3, RRM2, GNL3, CENPI, GSKIP, PRRG4, DUOX2, SMS, LDHA, SDSL, LRATD2, LYPLA2, PLPP2, TM4SF20, XPOT, TXNDC12, SNU13, SLC27A2, SLC31A1, AOAH, XYLB, MACIR, SERPINA1, RFC2, USP6NL, SNTB1, PACC1, C6orf132, OSTC, GRHL2, TCF20, EIF3M, PRDX5, CLDN7, CCL24, LAD1, RPIA, ACY1, DUSP6, GJB4, SACK1B, IKBKE, TMED9, ZDHHC13, EPHB3, CFL1, OAS2, TRIP13, PTK6, TMCO1, KIF12, GMNN, OCLN, PMEPA1, C2orf72, RFC5, PRLR, CEACAM6, PCK2, TRUB1, PLAUR, CHAC2, MCM7, SFRP4, CKMT1B, MAL2, TFAP4, ORMDL2, PPP1R14C, MARVELD2, RPS3, DSP, DOK4, CCNF, GMDS, LRRC8D, FHDC1, LIF, HYOU1, LMO7, CAPG, NCAPD2, MSMO1, APOC1, MTAP, LNX2, EXOSC5, LSM7, SUV39H1, PSRC1, RASAL1, DEFA5, MCM3, BCAP31, NCAPG, PSME2, MYOM3, RHBDL2, MCM10, GART, STAP2, MBNL3, PRSS22, DPP3, PSMG3, MAGOHB, ERP27, UNG, GINS4, MELTF, CASP3, CD2AP, EBPL, ESM1, ALYREF, TRIM29, CCNB1, LRRC36, FAM89A, CDC45, AGR2, LSM5, CCT3, MIX23, RPL36, RRP7A, STX19, FOXA3, SPDL1, ACP5, RACK1, EPHB2, TFF1, FCGR1A, CXCL14, CHCHD2, TFRC, SLC44A4, CYSTM1, ZNF296, GAL3ST2, HNF1A, LRRC8E, CREB3L1, TRAM1, KRT6B, SIM2, MEST, SAA2, MFAP2, GPSM2, MYO5B, PIGU, MRPL42, HSD17B12, EPCAM, GNPDA1, HSPA4, NCOR2, PSMB10, SNRPD3, TESC, CD47, DLGAP5, CCNP, BATF2, LACTB2, JAG2, HSBP1, GDI2, SIAE, PARP4, CDK1, CPXM1, INTS7, MEP1A, OTULINL, NUF2, PDRG1, RAB10, SEMA5A, CCNA2, TMEM41A, NUDT1, AGRN, TTYH3, DDX21, GALE, MUC3A, IFT172, TMBIM6, DEFA6, CTNNB1, LRR1, AKR7A3, RIPK2, TM4SF1, SPTBN2, TMEM182, F11R, SOX4, AFMID, CDC42SE2, CFTR, OTUB2, SUMO2, GPX2, STRA6, RRP1, CDC42BPG, S100A10, BCL2L15, PUS7, PES1, CMPK1, BYSL, SYT13, DENND2D, RFK, SHD, DEPDC1B, MRPL3, PDXK, BRI3BP, LAMA3, SLC3A2, KIF2C, ORC1, AJUBA, CKAP4, NHP2, YRDC, PYCR1, TRABD2A, LAMC2, CNPY2, KLHL35, STEAP3, CAMSAP3, PHB1, RHPN2, ESRP1, RUMY1, SERINC2, NAT1, CTSE, COPG2, ENOPH1, DCAF12, ABHD11, UNC93A, ANKH, PLA2G12B, KRT23, BICDL1, EVA1A, PTDSS1, PLEKHG6, HLA-A, PAQR4, RAMACL, IL22RA1, HSD17B10, SOX9, RPL39, ACLY, HTATIP2, GCLM, SOWAHA, TLCD1, EBNA1BP2, FKBP4, CCNB2, CXCL16, SYNJ2BP-COX16, LYZ, EXO1, AP1S3, GPR157, NEK2, CST1, ZWILCH, CARHSP1, ESRP2, ANXA4, TTC39A, PLEK2, USH1C, CD55, BIVM-ERCC5, CDK4, ANKS4B, BPNT1, PRIM1, PTMA, DCTPP1, PAK6, MRPL37, ANKRD22, OXGR1, TMEM171, CDCP1, PUS1, WDR62, RNASET2, CNIH1, PRELID3B, CDK5, RPS2, PAICS, FANCA, TEAD4, SPP1, RALA, EHF, ERN2, SMAGP, LAMB3, PDIA3, PIGT, CDK7, KIF15, KCNK1, PKP2, POLR1G, KRT8, CCL3, CXCL2, TRMT6, RNF183, F2R, DIAPH3, TNFRSF12A, POLR1B, SP6, AGR3, MARS2, XBP1, SYNE4, PTPN3, NOLC1, EXOSC3, PLOD3, RFC3, PRKDC, KLK6, ANLN, HSD11B2, PVR, ACAT2, LPAR2, SPC25, MTCH2, PRRG2, TRIM14, SFXN1, GZMB, ACSL6, CENPM, CDC123, GRB7, ALG3, GDF15, RAP1GAP, EXOSC4, GAR1, MDFI, MECOM, MAP3K21, PLEKHG4, CNKSR1, ATP11A, CLIC3, ARSD, CTAGE4, FUCA2, NOP16, MRTO4, POC1B, ASL, PSMA2, AREG, CXCL9, HNRNPA1L3, MAD2L1, ILDR1, KIFC1, TGIF2-RAB5IF, ST14, GFPT1, COQ2, SPIN4, MSLN, MDH2, MGAT4B, LYN, FIBCD1, TJP3, SPARC, PTPRH, BLACAT1, ZDHHC12, FAABTP, INTS13, MLXIPL, F12, C1orf116, EPOP, POLQ, ATG9B, CELSR3, PSAT1, CGN, BUB1B, PERP, TOMM20, NUCLEOLIN, COA7, GINS1, CKS2, CEBPA, FANCD2, TREM1, TROAP, SAPCD2, LCK, PROCR, XRCC2, CFAP263, GTSE1, MRPS35, GPA33, TIMCC, DDOST, UCHL3, SHMT2, VDAC1, SLC7A5, DBNDD1, MISP, RNF223, ANKRD40CL, ACBD5, OASL, SLC44A1, BMAL2, AURKA, SLC44A3, SACK1H

Column: 12885_2021_9141_MOESM3_ESM.csv--MAPK-GENE_COAD_READ
Caption: rectal cancer in TCGA and GTEx was taken, and 5 candidate genes EFNA2, RPS6KA2, MAPK1**3**  Additional file 3
Genes (5): FGFR3, EFNA3, RPS6KA1, EFNA2, MAPK13
